Paper: PMC9289098
Source: Rummagene, which extracts columns of genes from supplementary tables. Genes are given as human symbols even where the study used another organism, and not in the table's order.

Column: fgene-13-852565.nxml--Gene
Caption: had poor BCR-free survival. The details of the eight hub genes are listed in **Table 6**  Information of eight hub genesACTC1ACTA1ACTN2TNNI1TNNC2SYT4MYH6NRAP
Genes (8): SYT4, TNNI1, MYH6, NRAP, ACTC1, ACTN2, TNNC2, ACTA1

Column: fgene-13-852565.nxml--Name
Caption: had poor BCR-free survival. The details of the eight hub genes are listed in **Table 6**  Information of eight hub genesACTC1ACTA1ACTN2TNNI1TNNC2SYT4MYH6NRAP
Genes (10): TNNC2, ACTA1, ACTC1, PPFIA2, SYT4, TNNI1, NRAP, STMN2, MYH6, ACTN2
